Paper: PMC12521580
Gene lists read by software from the paper's tables and supplementary files (Rummagene). Names were converted to human gene symbols, whatever the organism studied; row order is not kept.

Column: 41598_2025_19780_MOESM1_ESM.pdf-1-Unnamed_0
Genes (6): C3 C4A C2 C7 C5 C6
